Paper: PMC4113070
Gene lists read by software from the paper's tables and supplementary files (Rummagene). Names were converted to human gene symbols, whatever the organism studied; row order is not kept.

Column: 2702.nxml--Unnamed_0
Caption: adipose tissue, expression of inflammation genes was not affected by maternal or postweaning diet (**Table 3**)  Circulating cytokines and adipose tissue gene expression in juvenile offspringMaternalAdipose mRNA gene expressionnCD68IL6TLR4MCP1IL1BTNFANLRP3SERCA2Plasma cytokine concentrations*IL-2IL-8IL-12sCD40LTransforming growth factor-α
Genes (9): ATP2A2, CCL2, CD68, IL1B, IL2, IL6, NLRP3, TLR4, TNF
